Gene lists read by software from the paper's tables and supplementary files (Rummagene). Names were converted to human gene symbols, whatever the organism studied; row order is not kept.

Genes (9): EP300 HDAC2 JUN SIRT1 SIRT2 SIRT6 SLC25A13 SLC25A3 YBX1
Column: fphar-03-00040.nxml--MCC
Caption: having the highest number of distribution degrees (see supplementary material for details in Table **A1**)  The interacting partners and the centrality values associated with Sirt1 direct interacting partnersHIST1H4FDIAPH3CTTNUSP22YBX1HSF1PER2ATG7USP9YRLN3CITED4HNRNPUL1HOXB1NUDT21C1QBPATP1A1HDAC2JUNZBTB7AE2F1TADA3POFUT2NR1H2SIRT5GSK3BSIRT2CCDC101HES1SIRT3SYNCRIPPAPOLADNAJA2HSPA1LCLOCKHSP90AB1ARHGAP29NAT10TMEM33CHCHD2TRRAPDOT1LELL3FHL2KLHL23HEY2SIRT7AASDHPPTARFAM48AMYOD1NEDD8HIC1WDR77ATXN7L3BRPL23USP27XNR1H3CNOT10HIST1H2BCEP300RPS27LDEDDEIF2C1RPS3PPARGC1ASND1CMYA5SART3SIRT1HSPD1TAF5LNCOR2SSR1EEF1A1HIST3H3MCF2L2SIRT4MAPK14CN0T1PREPLPDCD1FOXOlHIST1H1BTAF6LATG5KAT5ATXN7L2PRMT5DICER1HNF4AACSS2DDOSTFOX03TP53SLC25A13NCOA2MAPK8RBISLC25A5IP09MEF2CTARBP2NCOR1WRNSIRT6SUPT3HKIF7SLC25A6TADA1RUVBL2SUV39H1KAT2BATXN7L3NFE2RPL38XRCC6KPNA2ACACAHIST4H4EIF2B4KPNA3ENY2DYNC1H1RARBHIST2H2ABSLC25A3KAT2AHIST1H4ASUPT7LMAP1LC3BRELARRP8TADA2BARNTLTAF9HSPA5

Genes (10): AR EP300 HDAC2 MCF2L2 RELA RPL38 SIRT6 SLC25A3 SYNCRIP YBX1
Column: fphar-03-00040.nxml--DMNC

Genes (9): AR EP300 MCF2L2 RPL38 SIRT2 SIRT6 SLC25A3 SYNCRIP YBX1
Column: fphar-03-00040.nxml--MNC

Genes (9): EP300 JUN RELA RPS3 SIRT2 SIRT3 SIRT6 SLC25A3 YBX1
Column: fphar-03-00040.nxml--EPC

Genes (9): DYNC1H1 HDAC2 JUN MCF2L2 RUVBL2 SIRT2 SLC25A13 SLC25A3 YBX1
Column: fphar-03-00040.nxml--Degree

Genes (9): CNOT10 HDAC2 JUN KPNA3 MCF2L2 RPS27L RUVBL2 SIRT4 WRN
Column: fphar-03-00040.nxml--Bottleneck; fphar-03-00040.nxml--Betweenness; fphar-03-00040.nxml--Stress

Genes (9): AGO1 BMAL1 CMYA5 HNF4A HSF1 NAT10 SLC25A5 TADA2B TADA3
Column: fphar-03-00040.nxml--Closeness

Genes (130): AASDHPPT ACACA ACSS2 AGO1 AR ARHGAP29 ATG5 ATG7 ATP1A1 ATXN7L2 ATXN7L3 ATXN7L3B BMAL1 C1QBP CHCHD2 CITED4 CLOCK CMYA5 CNOT10 CTTN DDOST DEDD DIAPH3 DICER1 DNAJA2 DOT1L DYNC1H1 E2F1 EEF1A1 EIF2B4 ELL3 ENY2 EP300 FHL2 GSK3B H1-5 H2AC21 H3-4 H4C1 H4C16 H4C6 HDAC2 HES1 HEY2 HIC1 HNF4A HNRNPUL1 HOXB1 HSF1 HSP90AB1 HSPA1L HSPA5 HSPD1 JUN KAT2A KAT2B KAT5 KIF7 KLHL23 KPNA2 KPNA3 MAP1LC3B MAPK14 MAPK8 MCF2L2 MEF2C MYOD1 NAT10 NCOA2 NCOR1 NCOR2 NEDD8 NFE2 NR1H2 NR1H3 NUDT21 PAPOLA PDCD1 PER2 POFUT2 PPARGC1A PREPL PRMT5 RARB RELA RLN3 RPL23 RPL38 RPS27L RPS3 RRP8 RUVBL2 SART3 SGF29 SIRT1 SIRT2 SIRT3 SIRT4 SIRT5 SIRT6 SIRT7 SLC25A13 SLC25A3 SLC25A5 SLC25A6 SND1 SSR1 SUPT20H SUPT3H SUPT7L SUV39H1 SYNCRIP TADA1 TADA2B TADA3 TAF5L TAF6L TAF9 TARBP2 TMEM33 TP53 TRRAP USP22 USP27X USP9Y WDR77 WRN XRCC6 YBX1 ZBTB7A
Column: fphar-03-00040.nxml--ID

Paper: PMC3311038
